Paper: PMC6527683 (part 6 of 12)
Gene lists read by software from the paper's tables and supplementary files (Rummagene). Names were converted to human gene symbols, whatever the organism studied; row order is not kept.

Column: 41467_2019_9773_MOESM27_ESM.xlsx-Supplementary_Dataset_24-Supplementary_Dataset_24_Predicted_regulatory_effects_of_genes_NR_T_cells_r2_0_5
Caption: Supplementary data 24
Genes (1657): MINDY3, HERC4, SLFN13, GRK5, CEACAM3, HAO1, PPP1R8, IRF6, NDUFAB1, SLC5A8, NETO2, FLT4, CNTNAP2, CNTN2, POLR2M, NPR3, PAX5, PMEPA1, PGLYRP1, PLAC8, KCNK12, BPTF, KLF12, CAV1, SRSF11, GRXCR2, TMTC1, MSRA, CCN6, CRYZ, PRXL2A, AGAP1, ADAMTS2, MYO16, CCL8, LRRC28, REST, MAGI2, ADGRG6, MYO3B, TRABD2B, PLCG2, FLT1, ZNF451, ZSCAN21, DHX35, DOCK4, FHDC1, KCNF1, NR3C2, ADAMTS3, DDR2, PEX2, KCNQ5, TXNDC9, MICAL1, NOAZFP, MYO3A, SOBP, OPN5, ZNF626, SLC22A3, ETNK1, RAB23, MDGA1, SNTN, TP73, TIAM2, DCN, NFIA, KIAA1328, SLC22A23, PTBP3, AP3D1, XKR4, DNTTIP2, DNAH5, MRGPRX1, MAGI3, AGBL5, PRKAB2, TSG101, HDAC7, EDAR, KLF11, CPXM2, CACNA1B, HNF4G, TFAP2A, YIPF4, ANKRA2, CIMIP1, LDLRAD4, OR51F2, COPS3, ADRA2A, CDNF, ANKRD1, ERC2, CYFIP1, LMBRD1, ADGRA3, ZHX2, AMN1, SH3BP4, KLF4, ALB, PTPN5, CDYL2, NCKAP5L, STK25, PLEKHM3, AGT, SAMD9, GAK, IGFL3, ZNF732, RABGAP1, BDKRB2, SLC60A1, TCF12, ZNF250, CD2AP, SMNDC1, CRHR2, DDIT4L, SLC16A7, SETBP1, FOXP4, RNF144A, ZBTB43, DGUOK, SERINC1, RUFY1, ARHGEF15, GDAP1, DAPK1, FRAS1, FHIT, UNC5CL, ART5, AICDA, XYLT1, URGCP, TNIK, TES, ACAP2, CRNKL1, SHISA9, PTAFR, SIPA1L3, MMRN1, SOX12, IRF2, NIM1K, CDH2, IQCJ-SCHIP1, SLFN12L, VPS37D, RPS3A, TUBB6, CPA3, PM20D1, CTC1, PGBD2, KIF21A, MRGPRX2, STMN4, C2orf15, TIGD4, PRDM5, ASPRV1, OR4E2, GRIN3A, C3AR1, CD200, EVA1A, PDE10A, GPR176, SNX18, CASP12, CCDC91, PBX1, TAS2R14, TOX4, TANC2, RAD51AP2, QPCTL, LTA4H, ARPP21, SPTLC3, STPG2, FAM163A, NDUFAF2, DRC2, OR10AD1, TMC3, ODF4, USP47, EPHA7, ZBTB26, MRTFA, AKR1C1, HS3ST3A1, ZNF385B, TUBGCP3, TWF1, NUP205, WDR7, CEACAM6, TCHP, LRRIQ3, MRPS28, HS1BP3, METTL6, MIMS1, SOHLH2, C11orf58, TPK1, ZNF618, B3GLCT, MRPS27, RHOBTB1, FIG4, GOLGA3, MEAF6, SREK1, OC90, SH3BP5, SMYD2, ERV3-1, RBM46, TOR1B, HACL1, RXFP2, ZNF85, SYT10, KHK, GRIN2B, EMSY, COL25A1, TMEM154, TUNAR, ANXA1, BMERB1, BEND6, CIDEA, TIMM17A, RCN1, SPINK2, TMEM127, NUP98, ANP32D, TMEM121, SUN1, OTOS, COL2A1, LILRB3, CD164, UBFD1, GUCA1A, MRGPRG, PRMT8, NECAP1, APMAP, MGST1, NSUN3, ZNF641, ADGRF4, PDE1A, ELOVL7, FEZF1, UTP18, NIPA1, IFT38, PMAIP1, ADGRB1, CXCL14, PCLO, PDCL, TTC27, TAS2R9, ANK3, RNMT, DDX60, COPS8, CBLN4, CDK1, CPA6, GRM5, MCC, KATNAL2, ID4, WDR72, NOS1, CDK6, SLC6A11, NAV2, EFNA5, ADCY8, IQUB, ANXA2R, DCP2, CDK5RAP2, PLK2, PDCD6IP, CADPS, C10orf105, VPS39, NTM, CTTNBP2, COL27A1, DDX60L, OGFRL1, ITGA9, UBE2E2, CA10, PAG1, AJAP1, BSPRY, CAMK1G, SMAD7, SLC31A1, SYN3, C7orf33, EDARADD, SPMIP11, CRACR2A, SNX29, PANX1, NOVA2, SMAD6, TFAP2B, ACE, NPY2R, AGFG2, TPH2, NRSN2, CHST11, PIK3C2B, IGSF21, KLF9, PRIM2, NBEA, ZBBX, STON1-GTF2A1L, SNX19, PLEKHG1, AKR1C2, TTLL11, RAPGEF5, LCA5, EIF4A3, AASS, SERPINB9, MGMT, DNAJB14, AKAP12, FOXD3, SERPINI2, SUSD4, ACTL7B, NYAP1, LPA, DSCAML1, RBFOX3, SCNN1G, CNTNAP3, ZNF678, PDLIM5, ITGB5, RAPGEF2, CD96, YBX3, GCLM, SIRT1, SOX14, PGCKA1, MRPS35, HTR7, BCL9, ANKH, TMBIM6, ICOS, LMTK2, MPV17L, SIM1, INMT, ZNF718, PITPNC1, UPP1, XDH, ARFIP1, TMEM120B, NLRC3, LRRC8B, ADGRB3, ZNF730, BLVRA, COX19, CHCHD10, UTP6, SLC35F3, PLA2G4E, ZNF117, GABRA4, KIF2A, MICU1, FLRT2, BPNT2, PLEKHG7, EIF4E, APOH, SV2B, ZFHX4, HSPB3, KCNMA1, COX10, STX1A, PRR15, MLLT3, XKR8, USP31, TCL1B, UBE3C, NRG3, ZFAND4, PRKAG2, TLE1, RAD23B, ADAMTS18, C14orf132, SLC30A1, ALKAL2, ADAMTS5, CCDC70, GOLGA7, AZGP1, COPB2, SLF2, OSBPL5, ADCY5, HTR1B, SSTR4, TRERF1, OCM2, SFTPB, ADAMTSL1, WNT10B, SYNE2, NOL4, TMEM245, ACTR3B, NNT, FSTL4, NOA1, MUCL1, NLRP5, APP, MYO5A, SPIC, CTBP2, ACTBL2, SH3D19, MCU, ZC3HC1, TMSB10, GRID1, GYPE, LRATD1, INSC, TNFRSF13B, MYCBP2, CPQ, LEKR1, BMP2, CLDN20, MEX3B, HS3ST4, MGST2, KRAS, SENP1, HEPHL1, ZNF141, SMAD3, DCTN5, GRAMD4, PHEX, LMCD1, MXD4, CHD6, OSBPL10, KICS2, CHST15, ELOA2, FBXO24, VEPH1, BICD1, IGFL4, ZBTB35, PTPRU, SRGAP1, AKNAD1, FHIP1B, CPO, NPIPA5, BTBD3, NEK6, FIP1L1, RESP18, CDH4, CST7, NUP35, NCKAP1, ONECUT2, LYG2, CCDC184, TBC1D4, STX6, SKOR2, RND1, PLPPR1, CARTPT, CLNK, TMEM45B, LHX2, TMEM169, HS6ST1, ABCA4, CSGALNACT1, CHFR, GALNT18, IFT54, CLEC4E, HAPSTR1, LRFN2, SP3, CDK18, UBL3, CNTNAP5, ACP7, CNOT11, SERPINB6, VRTN, ARF1, NRG2, C11orf42, SLC26A4, CYSLTR2, TMEM68, SYNM, DRD5, NRG1, WSB1, RSU1, PCDH18, TSC2, CYRIA, GJB5, NEK2, TAS2R31, MSH6, LNX1, TTLL3, H1-7, CHRNA6, TENM4, MB21D2, PPFIA1, TVP23C-CDRT4, CAST, HRH2, GYG1, LRRC8C, SELENOP, MTHFD1L, ARC, KCNU1, E2F3, SAMD8, PSTPIP1, PRKCB, CHD8, TLE3, PRSS12, CREG2, SHANK2, TSNARE1, UQCRC2, ARHGEF10, AGTPBP1, UBE2V2, CFAP61, SMIM19, PLD1, AQR, ARHGEF28, LTBP1, SFRP1, MSX2, SFXN1, PLPP4, ADCY6, DUSP29, C12orf75, TJP2, MFSD1, KAT6B, CNIH3, GJA1, ARL1, ARHGAP17, ARF3, GRIP1, ID2, DAB1, TWIST2, KIAA0825, TSPAN14, SCEL, CHN1, GRXCR1, THSD1, AXIN2, ALG6, GCOM1, MYEOV, FGF14, IGF1R, ELF2, TAFA1, C3orf49, OR52E2, NEDD4, ARHGEF4, MAP10, PTCHD4, NINJ1, TAS2R20, BUD23, RPL26, DNAJB6, NR4A2, CRB2, C9orf40, ROR1, OTOGL, HECW1, PCSK2, FMN2, MROH5, MGARP, STMN2, CDO1, TUBE1, ZBTB20, PLEKHA5, PRKACB, C1orf94, AKAP19, MBOAT1, MYOM2, LIPT1, MYOD1, LRAT, TAF8, LILRB4, GJD2, RGS10, SAFB, GRHL1, TMEM178B, PRH1, LAMA3, SMPDL3B, GRM8, EIPR1, MOB3B, RNF183, CYYR1, MSTN, ASAP1, G2E3, HSD17B3, SYT14, SLC39A11, ABCD2, GRIA1, ELK4, CTH, GALNT17, DISP1, ANKFN1, SH2D4B, CHLSN, RMDN2, GAP43, FRG1, MAGEF1, LDAF1, ELMOD1, INTS10, LECT2, ATAD2, WDR31, PLXNA2, ING5, RHOB, MAP1B, LRP2, ITGB3BP, ENC1, H4C16, HPD, GRIK5, RARRES1, NUCKS1, DPP6, DNAJC12, MOGAT1, RASGRP3, GNL2, XRCC2, PTER, FGF18, TRAP1, CHRNB3, MKI67, PGM1, PTGES, POLR2B, OR51V1, HPCAL1, RBM19, TAS2R13, IRX6, TINCR, SMIM15, LRRC7, CRISPLD1, LPAR1, FYN, POU6F2, PLOD2, UBE2E1, ERAP1, FAM76A, TAS2R8, GP6, OR2Y1, PAIP1, MYOM1, TMEM38B, KIAA1958, SOX17, MRPS24, LCTL, SAFB2, MCPH1, ZNF385D, NME1-NME2, TCF4, SLC36A4, PAQR3, ZHX1, CGREF1, TET3, MRPL57, TAFA2, ANKLE2, ANKRD36, TENM2, BRD10, PKP2, AQP11, HMGN3, TPRA1, CPVL, OTOR, RSPO1, AKAIN1, EPHA4, FARS2, EMC2, ICA1, TCP11L2, SYNDIG1, ZBTB34, BTF3, ZDHHC13, SLC6A9, DNPEP, SLC24A2, SMOC1, BTC, CHMP2B, ROCK2, GLI3, PPIC, NR2F2, COL6A3, CYS1, THAP1, CCDC38, MYPOP, FSHR, USP39, METTL4, PREX2, BAZ1A, MEX3C, AEBP2, VPS8, WWC2, PHIP, NANOS2, LHCGR, SOX6, RNPEP, HK2, MAPRE3, ZNF804A, PRDM2, FERD3L, ATG4B, ST8SIA6, EXOC4, APBB1IP, CHRNA10, FBXL17, GLCCI1, BEGAIN, CNDP1, SMAD2, XXYLT1, ZFAND2A, SOX11, CDCA7, MYO10, HS3ST2, DGKB, HSPA14, RBFOX1, SPTY2D1, RUNX2, TAFA3, NRN1, IMPG1, BICC1, OSBPL3, SC5D, DNAH3, SGPP2, OTULINL, ADAMTS17, OR52A5, PTPN7, MRPL15, ST8SIA5, PTPRG, NPIPA7, PAK1, UQCRFS1, GRHPR, CPNE8, GAD2, SDC3, POMGNT2, OTOG, STK17A, BEND4, INPP4B, SOX9, CLXN, ZFAT, DLGAP1, VSTM5, CEACAM4, NPBWR1, FZD1, ZNF514, DUSP19, C7orf25, RAI14, C16orf82, GAS7, HACE1, ZC3H15, PKD1L1, B3GAT2, ADAMTS15, SLC24A3, HACD2, NVL, CCDC185, TRPM6, ANK1, ZNF100, LAMTOR4, SIX3, TEKT3, TMEM117, GPCPD1, NPTX2, RORB, PLEKHF1, DYNC2I1, LMLN, KRABD2, REV1, SGCG, TCF7L1, TCERG1L, PEAK1, GFRA1, DNAJC30, SMC5, CYB561, FMNL2, ALK, PRKACG, FNDC3B, KCNJ12, THSD4, DCLK1, DTNA, ZNF770, ANKRD17, UTP20, LRATD2, ZCCHC7, ATP8A1, TIAM1, TMEM86A, PHACTR3, KIAA1755, NPM1, SYNE1, CCDC141, TESPA1, TCL1A, ARL4A, FAM107B, RASSF3, TMEM131, RPRD1B, CHL1, CCKBR, ZNF331, DCLK2, LRCH3, TECTA, ALKAL1, TFAP2C, PARVB, DNAJA2, UGCG, NEBL, TBL1XR1, PLD6, MAPKAP1, EPHB1, RPUSD3, DDX10, RGS3, CAMK2D, CCDC170, SYNJ2BP, CHST9, CELF4, ENPP6, AP4M1, ROS1, DAPP1, EMP1, C12orf76, PDE7A, VIM, OLA1, SOX5, ST18, ERCC8, TTC23, WNT2, AMER3, PUM2, FGG, LDHAL6A, NMBR, DYNLRB2, MSI2, COPRS, POMP, DUSP5, IMMP2L, KCNH1, LYLDT1, FBXO46, ST3GAL1, AUTS2, ELP1, PTCHD3, GABRG3, DAD1, ADAM20, RARB, PMP2, BTG3, TYW3, LHX8, PLEKHA2, EBF3, BTBD2, TBK1, CCDC69, ZNF724, GHITM, EPB41L4B, OPRM1, SLC22A16, SMAP1, PPP2R2B, CHRM2, EPB41L3, COMMD6, SIX2, EVC2, CTSC, SEC31A, PODXL, NCKAP5, RGPD6, GPAM, ZSWIM6, KCTD12, ARL4C, RELN, FNDC3A, ARB2A, NMUR2, SPACA7, SEC24D, FGF12, MBTD1, SORCS3, APPL2, DKK2, COPS6, MON1B, GPER1, PARP8, SHISA3, TMEM272, UBE3D, ANKRD13C, MYO5C, RFXAP, TRPM3, PARD3, URGCP-MRPS24, CCSER1, MATN1, NT5C1B-RDH14, OSBPL6, ZNF3, SLC9A9, DIPK1C, MSRB3, DENND4C, MCHR1, FBXO8, CCL28, EPCAM, SLC22A1, PTPRM, RPA2, PRDM6, EMB, OR52A1, PRR23E, GIPR, LTBP2, UNCX, IL15, MC5R, SUV39H2, PRKD1, FOXA2, SHLD1, MYBPC1, KIAA1217, NOCT, PAK4, FLCN, FXN, GNAL, INO80D, AKAP1, CYP39A1, NKAIN3, BMP7, RNF130, KLF7, ERN2, GEMIN5, PPP1R12A, STAG3, NCR2, ISCA2, ANKRD28, TSC22D2, TEX10, PARVG, CCDC60, ATP8A2, PAPOLA, TM4SF4, EIF3H, MBLAC1, INPP5A, RGS9, STRBP, ALG11, MGLL, TAAR8, BARX2, ACTG2, DIP2C, DEUP1, ADCY9, GSG1L, COQ2, CEP41, GALNT2, ALG10B, SLC4A3, ARHGAP10, C6orf118, OR51F1, SCAMP1, WNK2, CD109, OR52W1, CNOT4, CHRNA7, CCT6B, RCN2, ZNF92, EHD3, IPO11, LRRC32, FAXC, CDH6, FOXN2, ANKRD33B, C22orf23, CASP3, NSG2, NFYA, NIPSNAP3A, MKX, TARBP1, CLSTN2, MLXIPL, EYA3, TAF6, COL19A1, SLC8A1, ZNF737, EFCAB7, METTL14, SFXN4, ARPC4-TTLL3, C2orf92, MTERF1, CCND1, THEMIS2, CD82, MMP26, TRAPPC14, USP7, TRIM35, DPYD, PRELID2, SDR42E1, MAF, SYNRG, POLM, SLC35B4, UTP25, WNT3A, MSANTD3, KIAA1614, KLHL2, WT1, HEY1, CCDC39, ZCCHC3, DYM, AK9, ADAMTS20, GPR158, RUNX1, STX7, ZNF692, ZNF273, ZNF16, TECRL, COX18, MOXD1, CNGA4, TAS2R50, RB1CC1, C1orf87, NRP1, CEACAM7, TRPC1, FARSB, THBS2, SLCO3A1, KDM2B, NME2, PARN, SLC14A2, NUDT7, SAMD13, KIF4B, CD180, TDRD5, MKLN1, ERAP2, CCDC61, STC1, PRKCA, PBX3, SLC44A5, POU3F2, SPATA31E1, SLC25A3, PROX1, KAT2B, PGPEP1L, FPGT, SOX1, PSMB7, THRB, DIPK2A, RIGI, TEAD1, ZNF429, L3MBTL2, KCTD16, SH3BP5L, SLC36A1, CNIH4, ALX1, POP4, CACNB3, DIS3L2, MXD1, RP1, ZFYVE28, CFAP144, GIT2, GYPC, TNPO1, COA1, CCDC40, TMEM232, DYNAP, RESF1, CACNA2D3, TNNI3K, SGCD, SLC7A1, LRBA, TMEM132B, PTGER3, ASB8, ACADM, PLS1, TNC, CIROZ, GABRB1, SLC36A2, GRB14, CDC42BPA, EFHB, HSF2, PDGFRA, TAAR6, KY, TIMP3, EIF2AK4, NECTIN3, OR52R1, PDZD2, RAB5A, IYD, ADAMTS1, RAB12, CYP2W1, CLDN12, HDAC4, FBXL4, SNX5, FABP5, TPGS2, SORL1, BAAT, F13A1, SMARCA5, FPGT-TNNI3K, GM2A, NPC2, GINS4, TMEM18, GLTP, LACRT, KCNQ1, SLC5A11, SLC25A47, STAC, KCTD8, PACRG, NFU1, EP300, IER3IP1, ART1, OR2AE1, KHDRBS3, C6orf132, CDH23, PTCD2, TTC9, VRK1, C11orf87, TBC1D8, C2orf68, IGLL1, TAFA5, ACSS1, TNFSF13B, SLC17A5, SNIP1, HMGCS1, UNC5D, XPOT, SLC2A9, ADPRHL1, ATG3, RAB27B, H3-5, FGD4, CMIP, FXYD6-FXYD2, NKX6-1, TRIM4, SIPA1L2, MAP2K3, ZAP70, POU3F1, RGS17, CAPN2, CLHC1, SIGLEC15, PPP1R1C, OR2K2, DNAH8, COL28A1, PXDC1, MYL12A, CCDC59, SHISA6, ALX4, KIT, TSPYL5, CCDC190, CASZ1, GSDMC, PIAS2, RDH13, QKI, LGR6, SMOC2, CAV2, TAL2, SYNPO, GPC1, TNFRSF21, GIMD1, VSTM2L, NBAS, NKX2-6, NOX3, CAPN8, ENPP1, WNT5A, FER, RGL1, SLC14A1, MEF2A, BAMBI, NCS1, AREG, LYZL1, WDR25, CFAP69, WWC1, LHX4, ACKR3, MYH13, TGM2, CTXN3, MAFB, PTCH1, ZKSCAN1, UTP14C, SPP2, PRR4, ACO1, CEACAM5, ZNF366, TP53BP2, FILIP1, FGGY, STX12, SLC10A1, LMNTD1, INTS6, SLC10A2, SYNDIG1L, BAIAP2L1, CACNA2D1, MRPL19, TSPAN5, TBXT, NALF1, ELK3, TGFBI, TRAM1L1, ATP7B, FSIP2, MAD2L1, BTLA, FAM135B, REG3G, SLFN14, DUSP26, DCBLD1, MED6, TAS2R7, IRX5, SYT4, GUCY2C, GBA3, GRIK4, ATP2B2, DUSP14, ACYP2, MOCS1, POU1F1, RIMS1, TAS2R43, PIRT, NEK5, DHRS12, TBC1D22A, EIF3E, AKR1B1, OPRK1, POT1, CEP112, HTR1F, RASSF9, PTPRT, UTP11, CKAP4, TRDMT1, CDK14, PLIN2, SALL3, TSPAN3, UEVLD, BABAM2, MYLK, CACNA1E, GTPBP10, LAPTM5, DEPDC1, COX16, FBXO28, FAM204A, HSDL2, NRP2, TTI1, PLXNA4, IFI6, AFF3, DTYMK, TRIO, RGSL1, HSD17B7, CMKLR2, TRPM1, KCNIP3, MCM7, TMEM184B, RANGAP1, GRTP1, TFB1M, TSGA10, FCHO2, GRHL2, KCNK1, FRMD4A, CTSL, PUS7L, DLGAP2, PPFIA2, WNT1, BANF2, BOK, MCTP2, RNF144B, CCBE1, METTL3, PRLHR, PRDM7, SGPP1, SERTM1, MISFA, POLR1F, WARS1, ADAP1, SRGAP3, SCFD2, KCNJ3, RC3H2, MORN3, RPP30, PAX2, LHFPL2, HTR1A, TRPV4, SMIM21, SYNPO2, RRM2, PTHLH, DRC9, XKR6, ATF2, GLRX3, SYNJ2BP-COX16, ST6GALNAC5, DNAH14, ZSCAN32, TMPO, TAS2R46, XRCC5, YIPF7, ZNF703, BIRC6, COLGALT2, ZNRF2, FAM110B, AAK1, SLC45A3, MTFR1, GAA, KSR1, CAPZA3, PDSS2, ANXA4, TAFA4, ORAI1, RTN4, NDST3, SNRK, ABCA12, NIPSNAP3B, RAB18, TMEM229B, STX18, SLC35D2, TMEM74, CLDN5, PPP1R21, LY96, PKIB, DAP, TMEM212, C12orf56, VPS41, UACA, ISM1, LHX5, MMP11, TFAM, MPRIP, FKBP11, KSR2, IL20RB, ST8SIA3, MAST4, CCL11, TLX3, PKHD1, ANXA3, HS3ST3B1, CHP2, MC3R, TMED7-TICAM2, OTULIN, POFUT3, GAL3ST4, DNAAF5, JPH1, KCMF1, ATIC, TMEM266, CREBBP, MYOCD, PDGFD, NCAM1, LAMTOR3, CNPY4, NPVF, SPDYE3, PLET1, NEK3, NME1, TAS2R10, VWA3B, ST7, LYG1, GJC3, CALM2, EIF5B, CSMD1, DESI2, CLIC5, AFP, FTO, PCSK1, MYL12B, CELSR1, PARD3B, SLC22A2, ABCA1, DPYSL5, TMEM267, SOWAHC, CUBN, DCD, KIAA1586, CTTN

Column: 41467_2019_9773_MOESM9_ESM.xlsx-Supplementary_Dataset_6-Supplementary_Dataset_6_Predicted_regulatory_effects_of_genes_GW__T_cells_r2_0_5
Caption: Supplementary data 6
Genes (472): CD200R1, KASH5, PVR, STK38, ACP2, GRB7, AFF1, PIK3R2, NCOA1, SPEF2, GFI1, PSMC3, HBS1L, ABI3BP, TNP2, YPEL3, TXK, CD6, MAPK1, LTBR, PXT1, ALDH2, SANBR, KCP, PHGDH, SART1, CLEC16A, GATA3, THEMIS, PHEX, TRPM4, PHETA1, BSDC1, LENEP, ATP23, RGS21, INO80E, SLAMF1, CAVIN1, JADE2, CLCN6, CD86, SH2B3, RGS1, LMAN2, KRABD3, PPP4C, TP53INP1, LY86, BCL10, SPON1, RBM17, FLVCR2, TRAFD1, MYB, MPHOSPH9, CARD11, ZC3HAV1L, EVI5, SENP7, RAB3A, PRR5L, EFEMP2, DIPK1A, CXCR5, MYO19, DYNLRB2, IRF5, FBXO48, PUS10, FUCA2, CD80, INAVA, PDE4C, INTS8, PRXL2B, C1orf52, MANBA, ZFP36L1, GNPDA1, MRM1, TEAD2, LDLR, ANAPC1, CMC1, TNFRSF25, TRAF3, DOC2A, CD70, RBM43, SYPL1, SLC12A5, PHLDB1, ACTRT3, SATB1, HECTD4, NR1D1, CD69, PPM1F, RASGRF1, SMARCA4, MIF4GD, PKIA, IKZF1, TBKBP1, MRPS7, KCNK10, NSL1, METTL1, MPV17L2, CEP85L, TREH, ESRRA, OS9, GGNBP2, NPPB, TBX21, GGA3, BACH2, DHRS11, NGRN, EIF1AD, NDNF, CHRNA9, ZMIZ1, ZNF438, FNDC1, IL22RA2, GLB1, IKZF3, MCM9, CD40, DEXI, TNFSF14, AVIL, MYNN, SLAMF7, MMEL1, EIF3B, TMEM94, PTGER4, SPI1, PDE4A, SLAMF6, TNFRSF1A, ZPBP2, RRAS2, IGSF23, GRAP2, PITPNM2, CIMAP1B, ANP32B, EXOC6, DKKL1, CLTC, PTRH2, INSC, ITGB3, SLC9B1, FAM184A, DPH5, ARHGAP31, SP110, ZFP36L2, TET2, IMPG2, RAPSN, DDAH1, SLC25A19, JAK1, CTDSP2, RNFT1, ACAD10, ZC3HAV1, LCLAT1, RGS14, PSMA1, S1PR5, UBASH3B, ZBTB38, EFCAB13, TCF7, DAB2, ZNF697, FOXP1, NDFIP1, MAST3, SCNN1A, BATF, RPS6KA4, LITAF, CATSPERZ, CTLA4, ZGPAT, NAA25, TMEM39A, ASF1A, TRMT112, NCOA5, C3, KCTD20, CD5, KPNB1, SPRED2, ARL6IP4, TAF3, TGFBR3, WWOX, VEGFB, GNG2, IDE, RMI2, ALCAM, RPL6, BCL9L, FAM167B, FCRL3, S1PR1, LRRC3C, PLEC, FRMD6, UBE2D3, PLEK, CYP27B1, CKS1B, DPY19L4, CD5L, VANGL2, ITSN2, DRAP1, RPL5, BRAP, AMN, COPB1, CD226, TUBD1, SPMIP7, SLC2A4RG, ALDOA, PRDX5, CD28, IFITM3, EEF1AKMT3, PTPN11, AGAP2, SLC6A16, CACNA1S, LRRIQ4, TENT4A, TIMMDC1, ANKRD55, CDK2AP1, SCO2, IQCJ-SCHIP1, ATXN2, MALT1, LIMK2, CISD2, ACTN1, CTSW, TRIM71, SLC9B2, GDPD3, PTPRK, PYGO2, TSEN54, KLF2, TNFAIP8, PARP10, CCDC88B, VCL, IL2RA, PDE3B, TSGA10IP, GALC, GPR65, PPA2, MAP3K14, ETS1, ZNF746, GRB2, CCNE2, SOCS1, POGLUT1, BCL6, PLXNC1, MERTK, PLAU, EXTL2, TYMP, PIGW, ADCY3, TLCD3B, ZNF365, KCNH8, IFI30, EAF2, VMP1, AHI1, KEAP1, CORO1A, ZBTB11, KCTD13, TNIP3, CCR4, TBX6, CD48, LEF1, MAPK3, RREB1, DDX6, ERG, CD37, ZBTB8B, SYDE2, SESN3, ALPK2, RHOH, TOX2, PTRHD1, BDH2, B4GALNT1, CBLB, CDHR3, TTC34, STAT4, RAD51B, NANS, BCAS1, SHC1, MAF, PRM2, POU5F1B, SPATC1, CACNA1I, ESPN, ZPLD1, KMT5A, OLIG3, DOK6, IL6ST, NFKB1, CYP2R1, VDAC1, EOMES, TOP3B, RND3, GOLGB1, NCAPH2, KIF21B, IQGAP1, JAZF1, FOSL1, RILPL2, TM9SF2, LPP, SPRY4, RAPH1, ABCB9, C4orf36, HSD17B4, RSPH3, MTRFR, ARHGEF25, DLEU7, REL, KIF11, BATF3, PFDN4, SYF2, MYBPC3, C11orf68, CXCR4, ILDR1, CDK4, HAAO, ZNHIT3, RPS6KB1, ORMDL3, NLRC5, CTSH, GSDMB, CUX2, PBXIP1, MTF2, TEC, CD58, RASA2, CHST12, TSFM, CYP24A1, EPS15L1, THRA, GRINA, CST6, LCK, PLCB3, LRRC31, MXD3, SAMD7, SDK1, NCF4, IL20RA, BANF1, TRIB2, ZNF532, MECOM, FCRL2, CALR3, LBH, UPK2, ZBTB7B, TNFRSF14, GSDMA, HOXA1, ADO, VCAM1, KIAA1549, PHACTR2, FLAD1, ENTHD1, ARHGAP27, RUNX3, MADD, NAMPT, ETV7, TRIM14, IQCB1, RPL24, FIMP1, STAT3, OGFOD2, KLHDC7B, DDB2, TAGAP, IL7R, FCRL4, EPPK1, SP140, LRRC34, FCRL1, SNX32, SOX8, NDUFAF6, IL12A, NPPA, IRF8, NPEPPS, CENPO, RAVER2, NR1H3, CAMK2G, ELMO1, RCOR1, CALCB, IL15RA, ACTRT2, PRM1, YPEL1, CSF2RB, THSD7B, HHEX, SBNO1, ATXN1, SLC30A7, TMEM87B, CLEC2D, SLC34A1, TBC1D3G, BAD, CAPSL, FAM76B

Column: 41467_2019_9773_MOESM7_ESM.xlsx-Supplementary_Dataset_4-Supplementary_Dataset_4_Predicted_regulatory_effects_of_genes_GW__Lung_r2_0_5
Caption: Supplementary data 4
Genes (475): SLC9B1, SPMIP7, FRMD6, CDK2AP1, BRAP, DOC2A, ABI3BP, HOXA1, ITGB3, DDB2, CAVIN1, PLXNC1, CALCB, HAAO, PPA2, PHLDB1, LBH, KCTD20, INTS8, ZNHIT3, C11orf68, DYNLRB2, PYGO2, MAPK3, DRAP1, KEAP1, ACTN1, MMEL1, MAST3, ADO, ARHGAP26, BAD, ADCY3, TSFM, TLCD3B, KASH5, ETV7, GGA3, SPRED2, GFI1, TMEM94, NAMPT, PCDHB15, THSD7B, CBLB, KIAA1549, IQCB1, GOLGB1, C1orf52, NPEPPS, TRAFD1, BCL6, RILPL2, MAPK1, SPI1, TIMMDC1, MYB, CD200R1, SPEF2, DHRS11, SESN3, TNP2, CTDSP2, RAPSN, TRIM71, PIGW, OGFOD2, GLB1, SOCS1, SENP7, ACTRT2, PRDX5, SLC30A7, EVI5, SATB1, FOXP1, HBS1L, ITSN2, NGRN, TNFRSF1A, SLC2A4RG, CISD2, NCAPH2, TRPM4, SRSF3, TSGA10IP, NSL1, KLHDC7B, ZBTB38, ATXN2, AGAP2, CTSH, ACTRT3, NR1H3, IL7R, EIF3B, CLEC16A, IL12A, SLC34A1, MCM9, ZC3HAV1L, IRF5, HECTD4, MALT1, FIMP1, ABCB9, EEF1AKMT3, IL22RA2, CD70, CAMK2G, KIF11, FOSL1, CXCR4, RASA2, ACP2, TAF3, TNFAIP8, DLEU7, CD40, EFCAB13, IKZF1, PHEX, RGS21, EXTL2, YPEL1, C4orf36, WWOX, IFI30, DKKL1, SLC25A19, NPPB, PLCB3, RGS14, GRB7, DAB2, NDUFAF6, THEMIS, CALR3, LEF1, DPY19L4, STK38, RPS6KA4, GATA3, DIPK1A, GPR65, IRF8, ENTREP3, PRXL2B, TSEN54, JAK1, IL20RA, PARP10, NLRC5, IL15RA, C3, FNDC1, TBX21, LRRC34, ZBTB11, SLAMF7, LY86, ZMIZ1, KIF21B, DPH5, CHRNA9, MYBPC3, JAZF1, CHST12, ZFP36L2, FAM184A, RAVER2, RAPH1, RUNX3, IFITM3, TXK, CD6, TTC34, LIMK2, MYC, PCDHB6, LCK, PLEK, MPV17L2, PLEC, ELMO1, ALDOA, CLCN6, SCO2, RREB1, ETS1, CD80, PDE4A, ARL6IP4, DARS1, CATSPERZ, SART1, DDX6, EAF2, PRR5L, CSF2RB, REL, TUBD1, CD28, NDNF, MAP3K14, ZPBP2, ANP32B, RAD51B, RPL24, LDLR, SP140, AFF1, EPS15L1, SDK1, TRIB2, TNFRSF14, FGF1, AHI1, SPRY4, OS9, RBM17, B4GALNT1, TSG101, S1PR1, PDE4C, SANBR, ARHGEF25, SYF2, PTRHD1, S1PR5, NIPAL1, TMEM87B, PTRH2, MERTK, IDE, CXXC4, EPPK1, RPL5, PHGDH, MPHOSPH9, ASF1A, AMN, PKIA, NR1D1, TGFBR3, UPK2, RASGRF1, KRABD3, CENPO, SH2B3, ZNF532, STAT3, RMI2, PBXIP1, ILDR1, SYDE2, HSD17B4, MTF2, LRRC31, COPB1, ZNF365, EFEMP2, EIF1AD, ACAD10, PLXNB2, DDAH1, LMAN2, SP6, AVIL, PCDHGC3, FBXO48, TENT4A, RAB3A, PSMA1, INSC, GALC, ANAPC1, ZNF697, CYP27B1, CLTC, SBNO1, CACNA1I, LRRIQ4, LITAF, RPL6, ORMDL3, CD48, FAM76B, GRB2, PSMC3, LCLAT1, TOX2, PPM1F, TEAD2, MYO19, TM9SF2, RHOH, HHEX, IQCJ-SCHIP1, TRIM14, SAMD7, CORO1A, CD58, BSDC1, TNFSF14, ZFP36L1, THRA, CD37, IQGAP1, SHC1, CCDC88B, IMPG2, TREH, LENEP, PVR, TBKBP1, RNFT1, KPNB1, CST6, CCNE2, KCNK10, GRINA, SLC9B2, INAVA, KCNH8, BCL10, SP110, PTPRK, CYP2R1, ESRRA, ATXN1, CD226, GNPDA1, PIK3R2, MRM1, TNIP3, SPATC1, CD5, ZC3HAV1, CLEC2D, ZPLD1, TMEM39A, IGSF23, MYNN, VEGFB, RBM43, PCDHGA1, ALCAM, LTBR, KLF2, VDAC1, ZBTB8B, PTGER4, TP53INP1, PPP1R16B, SYPL1, RRAS2, FCRL3, SLAMF1, BCL9L, NCOA1, TCF7, PRM1, RCOR1, PTPN11, MRPS7, PFDN4, PUS10, UBE2D3, ERG, RPS6KB1, PHACTR2, MYO1C, YPEL3, TBX6, TRMT112, IKZF3, PXT1, TET2, STAT4, MAF, FLAD1, OLIG3, TNFRSF25, CAPSL, ESPN, SCNN1A, ARHGAP27, KCTD13, PITPNM2, MECOM, PRM2, VCAM1, ZBTB7B, CEP85L, IL2RA, ARHGAP31, NCF4, TBC1D3G, ZGPAT, CUX2, CXCR5, ALDH2, MXD3, CYP24A1, NANS, NAA25, VANGL2, BANF1, MANBA, VMP1, BATF3, CACNA1S, PLAU, NPPA, ZNF438, SMARCA4, CTLA4, CD69, MIF4GD, BACH2, KMT5A, NDFIP1, TOP3B, LPP, RGS1, DEXI, EXOC6, ALPK2, CD86, GNG2, GGNBP2, CARD11, NCOA5, POGLUT1, GLMN, GRAP2, FLVCR2, GSDMA, SPON1, EOMES, CDK4, SLC12A5, LRRC3C, BCAS1, MTRFR, TAGAP, DOK6, UBASH3B, CCR4, GSDMB, CIMAP1B, ZNF746, TRAF3, ENTHD1, METTL1, FAM167B, PHETA1, CDHR3, PPP4C, SOX8, CKS1B, MADD, GDPD3, CMC1, PDE3B, SLC6A16, RSPH3, BATF, JADE2, RND3, TYMP, TEC, KCP, VCL

Column: 41467_2019_9773_MOESM20_ESM.xlsx-Supplementary_Dataset_17-Supplementary_Dataset_17_Predicted_regulatory_effects_of_genes_SR__Th2_cells_r2_0_5
Caption: Supplementary data 17
Genes (877): IL6, CRB1, SIK3, NKX2-3, APOA1, ABHD17B, MED7, PDE4B, LIN9, ZCRB1, DDX51, NCOR2, BBS10, TFAP4, CYP1A2, TTC21A, CLDN7, SPIDR, PALM2AKAP2, ATP10A, RPS6KA5, PTPN23, ZC3H7B, ITPK1, PPHLN1, KPLCE, ST6GALNAC6, IL1RN, TGFB1, ACAD11, NRAS, ALAS1, TSPAN12, AMPD1, NPFFR1, ITPR1, WDR83, NMU, NIPBL, ABCA7, UST, PANK1, SCARF2, GUK1, QTMAN, SH3GLB2, CHCHD2, TPBGL, TDRD9, FBXW9, SMG6, DHPS, SLCO4C1, SDCCAG8, POR, PRPSAP2, SLC19A3, AP1B1, GATAD2A, VIPR1, DPP4, SEMA3G, CERS4, FREM2, UBE2E3, SETD2, MAP1LC3B, ZNF608, ACSM6, EGLN2, NOXRED1, JUNB, THSD7A, IL36B, POLE2, CD320, ZDHHC2, NARS2, MON2, SLC8A1, AKIRIN2, ADIRF, TMPRSS3, ANAPC4, KLHL25, STAU2, POLR2G, IL11RA, CHRNA2, L3MBTL3, CASP8, EPS8L3, EPC1, CCDC7, HSF2, TCF15, ASPG, SUN5, TIPE3, KIF17, KLHL18, C2orf69, SRP54, POLR2K, UBE2O, BRF1, PRKD3, SUMF1, PHOSPHO1, UPP2, GLT8D2, TSPOAP1, ATG16L2, SEC14L1, DMRT1, ARMC8, EPC2, PXK, GATB, PCBP2, DCTN3, ULK1, EEIG1, BEST2, ACSF3, CDK19, KIAA1671, TRAM1, UCK2, MBD5, BLTP3B, HOOK2, CDH1, NCOA6, NALCN, NLN, INPP4A, HIVEP3, NPY, EDN2, ARHGAP26, AGPAT4, DAO, RNF41, CR1L, PTCH2, IFI16, ABHD6, EN1, INSYN1, ESCO1, TENT5C, ABI3BP, B4GALT5, TTC39B, PHACTR1, BCL2L14, SLC1A6, MED13L, LIPT2, SPAG1, ERBIN, CTSS, ITPKC, DIP2B, USP15, TLR9, MED15, TOPBP1, SETDB1, ANKRD18B, ADAMTSL4, PRICKLE1, NRP1, PPM1K, ANKRD42, CUTC, MCL1, BUD13, PITX2, SUMF2, IKZF2, CHD2, INA, SLC37A2, ELP6, ATF7, RPP14, SYN2, KDM3A, ELOVL5, TOX, TMEM244, OXR1, CYP19A1, MED21, USP3, SREBF2, NUMBL, TTC21B, ZNF510, SCAF11, UQCC6, SCN11A, POLR3H, SAV1, HIC1, SIRPG, HECW2, KLF3, SLC39A10, PAX7, R3HCC1L, CHRNE, PREX1, SLC7A10, MPHOSPH8, RASGEF1A, SEMA4D, CCND2, GIMAP2, TMPRSS12, ITK, C12orf71, MGAT5, ADORA3, CEMIP2, C4BPA, TAOK1, LRRK2, FAM167A, EMILIN3, CASP10, ATG16L1, NUDT14, ZBTB16, CABCOCO1, GATD3, RPH3AL, CEBPA, CCL20, TRAPPC6B, RIC3, CCDC150, TOP1, ITGAM, ENSA, WDR48, NEK1, TNKS, GET3, NBEAL2, LPIN3, CD180, EMX1, PLEKHG4B, TTC5, MRPS31, IL23R, ZBTB32, NOB1, SLC16A12, NRG1, ING3, IFNAR1, DLL4, RNF11, GEMIN2, NR5A2, OR7A17, SS18L2, CNPY1, PSEN2, BCL2L13, CPNE7, TOMM20L, ASB3, ZHX3, GTF2E2, SIGMAR1, IFT57, ZDHHC7, SDHB, KIAA0040, PHEX, DIP2A, GCG, RAB3GAP2, PIGU, ZCCHC4, INO80C, PAFAH1B2, OBSCN, SCN1A, KCND3, ARF1, TMEM106B, VPS37A, ARID2, LRRC8A, VWA8, FBXO3, ST8SIA4, DOCK10, GRPEL1, PARP11, CACNA1C, SLC9A4, ENO3, IWS1, IL36A, IL10RB, PPP3CA, RPS8, FBXO42, TCAIM, LMO2, PBRM1, TRIP11, FOXK2, CYP2C8, SLC7A8, TBCE, SPR, GSAP, CCDC12, PMF1, GDAP2, LRRC41, KRTAP9-1, GAD1, TIFA, CPLX3, KIF26A, SPHK1, COX6B1, MGAT4A, RTBDN, SCYL2, NKX2-2, MAP3K9, TAF6L, FAM177A1, SLA, FOXC1, TOPAZ1, NMNAT1, SPATA21, BOD1, CHAC1, SPTB, STIMATE-MUSTN1, SCAP, GALT, DYM, ACOT11, CPEB4, CXCR6, LZTFL1, RGCC, HSP90B1, PLCL2, CEP170, BLOC1S6, CORO1C, MCTP2, CYTH3, STK38L, MACF1, SSH1, INSIG2, MROH5, NACA2, RPL36AL, NT5E, ARL14EP, PROSER3, PSEN1, PRKCH, DDI2, CYP2A6, ARID4A, PMF1-BGLAP, MINK1, ZNF490, FLACC1, TANK, CTDP1, TFPI2, TBC1D21, RORB, RNF19A, RFT1, KPRP, ATF1, AP1G1, NFATC1, CARD8, PTPN11, CSRNP1, RPAP1, USP28, PPM1M, BEST4, TCF7L2, NT5DC2, GADD45G, PRDX2, PSMD14, PIK3R1, FTCDNL1, GORASP1, MAL, PTPRC, STUM, PRXL2C, AKAP11, TEF, DCP1B, LCP2, GP1BA, CSF1, LZIC, VPS13A, FSHB, MARVELD3, GTF3C3, TBX4, TNFSF11, GPR15, LPCAT1, FDX1, CAPRIN2, TOB2, ZNF782, FUT8, GARIN3, RBM33, ARHGAP33, ST6GALNAC4, RDX, FAM174A, COL11A1, MRPL55, SYK, PROC, PDLIM1, SFMBT1, RFPL4B, PTEN, STX2, CRISPLD2, NCK2, CNOT7, FYCO1, GRID2, RIN3, COQ8B, ELAVL4, KRTAP9-2, NQO1, ARHGEF3, SAG, SEC22C, FAM241A, TNPO2, KYNU, ZNF652, IQSEC1, KLF7, RPP25L, PPP2R2A, CCDC97, RNLS, DNAJC1, FBXO31, NKTR, SSH2, RPRD2, CNOT2, TAB2, SP5, SLC35A1, TXN, FAF1, ARMH1, ITGB1, OR7C2, TRIB1, SAT2, PRR5-ARHGAP8, CPSF6, TRAK2, MPO, RGS6, REEP4, CRLF3, ALDH1L1, PTPA, EBLN1, ATAD5, PSPC1, JAK2, ULK3, MARK1, RBMS1, SLC35F5, CHURC1, NAAA, DAZAP2, AP1AR, YAF2, CHD7, DNAAF9, VAV3, BCKDHB, DNAJC16, SNCA, FCHSD2, SLC25A44, ZNF37A, RNF216, DNMBP, STARD10, SLK, ITPKB, ITCH, RNASEH2A, NME9, NINJ2, CTSV, CSDE1, PTBP2, CFAP53, GAB2, SELPLG, FOCAD, SND1, ITPKA, HAVCR2, AAR2, ANKDD1A, PSMC1, NPR2, KIF5B, KRTAP9-9, GIMAP6, CA12, ITGA6, TMEM161B, CMYA5, GLYCTK, PHKG1, CDKN2C, SCAMP2, LCE2D, GJC2, LRIG1, KRTAP2-1, IPO8, TG, CHURC1-FNTB, COX5A, AGO2, RPIA, HSPB6, FBXO45, TLR10, IQGAP2, WBP1L, KLF6, ATXN3, CCR6, GJA1, TEX26, SH3BP2, RAB15, MPI, MAP3K2, C11orf91, DIAPH3, MRPS5, RELCH, WNT3A, PELI1, ATL1, BTBD19, PREP, KANK1, CUX1, HNRNPA1L2, KRTAP3-2, SLC12A7, MEF2C, SPECC1, ARHGAP15, HTR3A, KCNS1, KRT33A, WWP2, SLC39A1, ZNF791, PIEZO1, PLCE1, TBC1D14, NCOA2, LIPG, NUBPL, ATP13A2, XRCC1, DIPK1B, COG6, SPRED1, ERGIC1, ATRNL1, ATXN1L, PSENEN, CCNH, STOML3, KRTAP9-6, CCDC134, CHD6, C1QTNF12, MLLT10, KRTAP1-1, TMX3, EBF2, TMC2, C1orf35, ANXA1, SLC4A11, CD44, IFNGR1, DNAJC13, IGFLR1, SSH3, MFF, RABGAP1L, PARP1, AIM2, FRMD4A, PDCD11, PGAP1, MAFB, GMIP, ABCC2, GATAD2B, C1orf185, TAT, ECRG4, TF, SNCG, TNFRSF13C, PHLPP2, ARAP1, DNTT, PHC2, DNAI1, FOXF2, CTDNEP1, PTPN1, NCOA3, BAZ2B, PHF23, SGMS1, AUH, KMT2B, ANKRD44, GCLC, GPR33, SNX14, MTMR7, RGMA, STIMATE, MAPRE1, DLGAP4, ATP11B, CPED1, USP48, DIRAS2, SLC9A8, CD47, RBPMS, CFAP206, CSK, HHLA2, CEP43, ST6GAL1, HINT2, NABP2, SRXN1, ACOXL, DNAAF2, ZNF114, CHIT1, UBE2W, SLX4IP, LRR1, PDE4D, PRDM1, FCRLA, OASL, NRROS, COL6A5, CNTFR, LAT, PFN1, IFNG, PCNX1, IL18R1, HTR3B, PLEKHO2, GPC6, ARID3C, ZZEF1, MARCKS, ZNF821, ICOSLG, ABHD5, KRTAP17-1, POU6F1, TWF2, ZSCAN20, PSMA3, BLNK, PCF11, NAIF1, ACTMAP, HNRNPUL1, NUP210L, PHB1, CCDC102B, COMMD7, PHF5A, SPTLC1, DEPTOR, IGF2BP3, EIF2AK1, IER5L, PAX1, STT3A, FBLN5, FNIP1, JPH3, IL38, POU2AF1, STON2, NRDE2, PBX4, ATP6V1G3, PPP4R1, FRMD5, KIF20B, TMEM26, TMEM179B, KIF2C, SCMH1, XRCC6, MAST1, GOLPH3L, NIN, AKAP13, PUS1, CADM1, FAM219B, TAMM41, MAN2B1, BBS4, DENND4B, ART3, TMPRSS11A, EP400, INPP5D, ERCC6, CD59, TRIR, TEP1, PI4K2B, CDKN2A, CSNK1G3, PDK1, KIAA0319L, TMCO5A, STK4, MMRN1, DCUN1D4, PCGF6, NT5C2, SSBP3, CFDP1, PHYHD1, SDAD1, TBC1D10C, DNAH1, KRTAP3-1, ORC3, IFRD2, NDUFS5, CSGALNACT2, SDF4, PLCG1, EIF2AK3, UPK1A, IL18RAP, CS, KRTAP2-3, MBP, MIA, RARS2, SEC23A, UBE2J2, GIMAP1-GIMAP5, STK39, TTC28, SGSM2, BCL2, MEIS2, GBF1, RBP7, EIF2B3, ANKRD33B, STK31, SEL1L, CD247, WDR83OS, KCNMB4, VGLL4, CPOX, CCT6A, KLHL22, STN1, EXOC2, DPEP1, NFAT5, VIPAS39, ATRN, ZPR1, TDRD3, ZCCHC14, ABRA, LIN37, GIMAP1, FOXO3, CDC42SE2, GOT1, CROT, LCE3A, DYRK2, DDHD1, TDG, CCDC196, LRIG3, B3GALNT2, WDR82, ETHE1, LHFPL6, LMO1, MYO5B, KDM2A, NFKB2, CNOT1, UBE2G1, SNRPA, MSMP, ZNF823, CTTNBP2NL, NAP1L1, DENND1B, RAPGEF6, SLC38A1, ZNF74, GNAQ, IST1, DPYD, PARP2, USP42, UBE4B
